Paper: PMC6433831
Source: Rummagene, which extracts columns of genes from supplementary tables. Genes are given as human symbols even where the study used another organism, and not in the table's order.

Column: Table_3.XLSX-Table_S3-Table_S3_Differentially_expressed_proteins_identified_from_the_peripheral_blood_mononuclear_cells_PBMCs_of_autistic_children_and_healthy_controls; fncel-13-00105.nxml--Gene_name
Caption: differentially expressed proteins between autistic children and healthy controls (Table 1, Figure 2, and **Supplementary Table S3**)  Differentially expressed proteins identified from the peripheral blood mononuclear cells (PBMCs) of autistic children and healthy controls  Click here for additional data file
Genes (41): C3, AHNAK, GLUD1, ALB, P4HB, LMNB2, LCP1, SAMHD1, ACO2, USP9X, LMNB1, IQGAP1, CALR, HSPD1, SERPIND1, SERPINA1, VIM, FLOT1, IDH2, HYOU1, ITIH4, LBP, HSPA9, MDH2, DLD, HSPA5, ANXA11, PLEC, ETFA, STOM, ATP5F1A, FLOT2, GPD2, HSP90B1, ATP5F1B, VDAC3, UQCRC2, CBX3, GOT2, ME2, APOA1

Column: Table_2.XLSX-Table_S2-Table_S2_List_all_quantitative_proteins_in_the_peripheral_blood_mononuclear_cells_PBMCs_in_this_study
Caption: analysis, a total of 2,816 proteins were successfully identified with quantification of 2,117 proteins (**Supplementary Table S2**)  List all quantitative proteins in the peripheral blood mononuclear cells (PBMCs) in this study  Click here for additional data file
Genes (2080): CA1, GTPBP1, SFXN3, HMOX2, ARL8A, ACSL4, NOP58, RALB, PDCD6IP, PARP1, ABCB8, RAB32, SRGN, GSDMD, HINT2, RAB35, DHX9, ITPR2, ETHE1, EIF3B, GATD3, HEBP1, AK1, CSK, HLA-DRB5, PIGS, KRT9, METAP2, NDUFA2, PRTN3, ANXA3, RPS4Y1, NID1, TMPPE, AHSA1, PPBP, UQCRC2, HNRNPDL, MYH10, SYNCRIP, ATP5F1C, VPS35, ESYT1, COPA, WDR77, FGG, EIF2S1, MBLAC2, PDE5A, NAPRT, ANXA7, MTPN, VPS36, CARD9, GIT1, TPI1, KPNA6, MPDU1, SQOR, RPL12, ENO1, ROCK2, AHSG, DRG2, ITGAL, PDIA5, C4A, EXOC5, EVL, MYL9, RASGRP2, EEF1D, STING1, ITIH4, PSMA5, GNA11, ENDOD1, APOBR, HRG, RPL10A, BCL2L13, RPL18A, PFKL, PSMB10, TNPO3, SDHA, STXBP2, SYK, RPL8, ERP44, PCMT1, PAIP2, UBA7, HSD17B12, ATAD3A, PHB1, VPS16, CS, BICD2, PARVB, AKR7A2, UBE2L3, ANP32E, LDHA, HBB, TUBG1, ANP32B, FAF2, ACAD9, PSMD2, PTPRJ, GBP1, PRKG1, KIAA2013, ITPR1, NDUFA5, ACAT1, PIP4P2, ARHGAP17, TPM3, RHOG, TOR4A, RPS19, C4BPA, RBMX, ASPH, MFN1, CRLF3, H2AZ2, HNRNPA1, SP100, CBX3, MIA3, ACBD3, SLC4A1, SUPT16H, ASAP2, ATP1B3, TPST2, SERPINA3, RASA3, CRKL, POR, PIP5K1C, NDUFA13, SHMT2, EIF3I, CD38, SEMA4D, PRDX1, P4HB, TCP1, STRAP, ATP5MG, HNRNPD, DNAJC10, USP15, VDAC3, SF3B2, POTEF, NAMPT, RALA, CAPN1, UBA1, NIBAN1, ECHS1, LRRC59, TYMP, COPG2, UQCRB, DUT, KALRN, LUC7L2, CLEC1B, MFSD6, SRSF2, RPS4X, TPP2, HMGN1, NARS1, ABRACL, SAFB, HSP90AA1, XPO1, FYN, LAP3, IGLL5, ATP5PD, CYB5R3, EIF3E, ORM1, TSPAN9, CD47, ATP5F1A, NDUFB4, SLC4A2, CLCN3, OXCT1, CUL3, CAPNS1, PIGU, RPL22, CEP131, HNRNPU, WASF2, SH3GL1, MYO18A, MYL6, ASAH1, IDH3A, ARF4, TRIM21, RHOT1, DIAPH1, RTRAF, PRAF2, GALNT2, IQGAP1, TMEM43, ALDH6A1, FNTA, KHSRP, NEXN, CDC37, GLUD1, MGLL, EIF3D, LRCH4, C1QB, RABGEF1, CMPK1, HSPA5, PCK2, TMEM33, S100A4, ATP9B, PRPSAP2, TUBA8, FAM114A2, GLG1, VIM, PPP6R1, BDH1, SURF4, ACADM, DBT, ASAP1, CCT4, EPS15, RAB6B, GLB1, APOE, SRSF1, HNRNPA3, RO60, DNPEP, NACA, DDX6, RPL10, UBA3, YTHDC2, PRKCD, RAP1GAP2, RNH1, TOR1AIP1, ARMCX3, PDXK, LDHB, SNRNP200, FKBP2, TPP1, RNF20, LYZ, ANXA5, ERBIN, COMMD9, APOOL, ADPGK, RDX, BTN3A3, CPT2, SIDT1, TXNRD1, HADHB, RPL6, CTPS1, TOP1, MFF, LGALS1, SEC23A, ITGAV, ARPC5, PLOD1, EIF3L, RAP2A, SF3A3, NID2, PI4K2A, GRB2, RPS2, LMAN1, ABCC1, PRKAG1, APOC3, RAB6A, TLR2, C8B, GNL3, PRPS1, ALDH9A1, F13A1, RPS14, DSTN, HSD17B4, ACLY, USP7, NIPSNAP3A, RUVBL1, TSC2, CLIC1, FCGR3A, STAT2, RHOC, AKR1B1, RIN3, LAMB1, SSR3, UBASH3B, PSMD14, EHD3, SNRPE, RASAL3, UTRN, DAGLB, ALDH4A1, SEC24C, EPRS1, EIF2B4, FHOD1, RMDN1, ECI2, NDUFS4, EZR, RAB13, STRBP, RSU1, LAMTOR2, CDS2, DDX1, LETM1, GSPT1, FKBP4, MPL, PSMD11, COPB1, TCOF1, RCN2, COPE, EHD4, MTCH2, PON1, MAP2K3, GCDH, TMEM40, SLC16A3, JAK2, ABLIM3, SCRN3, EIF2S3, ACO1, PICALM, SLC25A12, MSN, EFTUD2, ANXA4, EIF6, ITIH1, NOP9, CHCHD3, SPARC, THBS1, ANXA11, MRPL44, YES1, FH, RPA3, TWF2, FAM91A1, MICALL2, BAX, TTR, SRPRB, CYBC1, MAN1B1, MYCT1, DPP7, GOLPH3, HNRNPH2, PSMD1, HUWE1, LCP2, RPL11, STX8, WDR37, CAMK2G, SLC43A3, LAMTOR3, MPST, EIF2S2, ARHGAP45, OGDH, PCBP2, SAMD9, GRIPAP1, PTPMT1, RAP2B, DECR1, ANXA2, PAICS, PLGRKT, USP5, MAPK14, GATM, DDX18, CD44, ISOC1, CAPZA2, PARK7, UGP2, AP2M1, TPM2, PRKCSH, ZMPSTE24, PPM1F, ATP8A1, GLIPR2, CPNE3, CCAR2, SMC3, SYNE2, ARHGEF2, HNRNPR, KPNA4, ACIN1, CLC, NCSTN, DOCK2, ACTR2, EXOSC2, PSTPIP2, MRPS7, GNAI1, TMEM165, GNAI2, PRUNE1, TSLIG3B, CAPZB, DEF6, FNTB, MYL12A, DOK3, CHP1, CAMK1, ECE1, AP1G2, STIM2, CCDC88B, BSG, HBS1L, ITPRIP, PCCA, AIF1, DEK, COXFA4, PLSCR3, HSD17B11, NEDD4, MTHFD1, ADSL, ILF3, POTEJ, RAB2B, SUCLG1, ERAP1, STT3B, STK25, MAPRE1, CTSG, EEF2, LRRFIP1, RPS18, PGK1, CORO1B, NUDC, HLA-DRA, YWHAH, TBXAS1, UPF1, PGM1, LRP1, AP1B1, COPS8, RPN1, NASP, DNM2, TAOK3, H3C1, PDLIM7, PKN1, DOCK7, ATL3, SLC9A1, RAB18, ATP5MF, RNF213, AHNAK, MAP1S, ALG1, PYCARD, ERGIC1, PSMC1, DMXL1, EIF4A3, GAS2L1, UBAC2, PSMB8, DNM1, PSMB4, NDUFAB1, MFN2, AZU1, SLC25A4, AFG3L2, STXBP3, NAGK, AP2A1, TRADD, MYH9, NDUFS1, ARCN1, GOLGB1, CLCN4, TBC1D10C, SH3BGRL2, SUSD1, F11R, ARMC8, M6PR, CAST, RAB2A, IARS1, MTOR, PSMB1, TOMM22, SND1, ATP6V0A2, TRIM58, GLRX, ARF1, SMARCE1, AP3D1, ACSL3, CLINT1, PPIA, RPS15A, GNB1, ALG2, HDHD2, CACYBP, HNRNPF, PRKACB, LCP1, PTDSS1, PABPC1, PNP, PSPC1, CYB5R1, GNB2, DCAKD, RPL17, PFN1, RMDN3, CDC42BPB, DAAM1, HARS1, HSD17B10, PRDX3, HLA-A, PDCD4, NSFL1C, NHERF1, ATP5PF, AGPAT1, MMUT, VWA5A, PRPF6, DLD, AIMP1, GIMAP5, BAG6, PRG2, CYCS, AGO2, PRKAR2A, STX7, TUBA1B, GPSM3, FAM120A, ACAA1, TMEM222, RPL7, GZMH, ITGA2, P2RX1, YWHAG, GOT2, PARVG, B2M, PITPNB, USE1, MAP4K5, KLC1, PTDSS2, SNTB1, DOCK11, MDH2, SSB, DBNL, COX5B, PKHD1L1, NUTF2, LMAN2, CPPED1, CORO7, PTPN12, H1-10, DAD1, IFI35, LMF2, MT-ND2, ARL6IP1, PYGB, MRPL28, PHB2, ATAD3B, PF4, PTPRA, PGRMC1, HECTD3, LMAN2L, SLC25A15, PDHB, PSMB7, FXR1, RPS3, SERPINB6, EMC4, SERPINC1, LBR, APOA4, GP6, APBB1IP, RAB34, MDH1, GIMAP1, SLC15A4, TAP2, VDAC2, NDUFA12, CP, DDRGK1, ATP2C1, WASF3, TPD52L2, CARS1, RAN, ABHD10, BCAP31, CSNK2A2, COX5A, IPO9, DUSP3, PACS1, MMRN1, GET3, HP, KRT10, PRDX2, SLC25A5, EXOC7, QDPR, FIS1, WASHC4, TFAM, MATR3, GNB4, SART3, CHMP6, USO1, WDR81, PPM1A, ALDH3A2, MTCH1, AP1G1, GSN, RPL13A, TIAL1, SERPINB1, PTRH2, DHRS4, YWHAE, HSPB1, SCPEP1, RPL27A, NEDD8, CCNY, IL16, ARPC3, PLXNB2, PAK3, ALYREF, PDLIM1, RAB5A, NECAP2, TRIP10, F2, STK4, HTT, PYGL, RAB9A, NDUFS5, SMIM1, RPL7A, CNPY3, ABHD17B, PPP1CA, NAGLU, TBXA2R, ACAT2, PCCB, SDHB, COPS4, CD99, BIRC6, DDX5, PPP2R1A, MNDA, FCGR2A, MEST, ISOC2, RPL18, GNAZ, FAM177A1, EPHX2, PRDX6, EXOG, PCSK6, SH3GLB1, FN3K, FGD3, STK3, CLTA, DLST, HPCAL1, SLAIN2, SCO1, TC2N, SRSF6, CHD4, LRRC8A, TST, MRPL1, SNRNP70, TOR1A, DOCK10, DOCK5, GNLY, RTCA, RARS1, CAPZA1, PPP3CB, TM9SF4, NUCLEOLIN, CUL1, PSMC3, SULT1A1, TRA2A, HLA-DPA1, ARPC4, NAPG, NAA15, ARF3, COPG1, GSTP1, RAB7A, USP9X, SNX12, PLCB2, STOML2, CUL4B, NF2, RAB38, IL6ST, PRMT1, RAP1B, GYG1, LTBP1, ADCY6, PCBP3, UXS1, MAPRE2, PSTPIP1, NPM1, NUCB1, VWF, RPL23, NAP1L4, HSP90B1, PPP1CB, CHMP4B, ADH5, RAB11B, WDR1, SLC44A1, CYFIP1, CDC42, COPB2, PRKAR2B, DDX17, EML2, ARHGEF1, IMMT, PFDN4, FLNA, MAGED2, MYO9B, CPSF1, VDAC1, EIF3K, EHD1, ASL, DDX46, BID, LRRFIP2, CHMP5, DTD1, NNT, COPS3, SERPINA1, ANO10, SPEN, OSBPL8, ATP2B4, PLG, CLTC, ESAM, ETFA, HCK, SMARCA4, ERP29, ESYT2, THYN1, LY75, MIF, SRP14, EIF4B, PRDX4, H3C15, HLA-E, ACTN1, OPA1, ACSL5, BNIP2, MROH1, RPL24, FLII, ARSD, ATP6V1F, VCPIP1, GNAI3, NLRX1, SEC13, FN1, DGKG, GALNT1, MTAP, C1orf198, PTPN23, PMPCA, IFI16, DBN1, SBF1, RPS3A, FCGRT, IARS2, BST1, MRPL11, CAMK2D, UGGT1, EEF1B2, TMED4, CHMP2A, MCCC1, NUP210, FGB, ADD3, RAB5B, DHODH, RAB9B, PTK2, USP47, G6PD, CDC5L, FARSB, MLKL, ABCB1, RAP1GDS1, ARF5, STX6, AGK, XPNPEP1, CLIP2, SERPINH1, SEC16A, HNRNPH1, PDHA1, PDIA4, PNPLA6, BLVRA, APMAP, C1QBP, LZIC, RANGAP1, CPT1A, CKAP4, ELMO1, SEC23IP, LBP, ACOT8, FKBP1A, TF, DNAJA2, MT-ND5, C9, ANK1, NOC2L, RPS9, PPA2, FLNB, TPR, GUCY1B1, HSPA8, FABP5, LTA4H, ADAM10, DDX3X, MCCC2, XRCC5, PGRMC2, ASCC3, UBE2O, SCCPDH, CYBB, DLAT, RETREG3, ABCB10, CIRBP, TRPC6, MAPKAPK3, INPP5A, SUCLG2, ACTR3, SSR1, ABCD3, MICAL1, GRK6, SYTL4, ALOX12, APEH, LRRC47, LAMC1, TMX1, VPS45, SCAMP2, TRA2B, PDGFC, SEC11A, LMNA, PSIP1, BASP1, SNAP29, HNRNPC, NSF, AK2, ATAD1, RPL3, PDIA3, INPP4B, UNC45A, MICU1, SNRPA1, IST1, YWHAB, TESC, OXSR1, DNAJA1, ATP5F1D, OLA1, RIGI, VSIR, MGAT4B, APLP2, IPO5, ADD1, PLXNA4, H1-2, ATP6V0D1, MRPL15, RSL1D1, ENO2, AGL, TPD52, RPL5, STX4, RAB14, ACADVL, GMFG, RUVBL2, NDUFB7, EXOC1, VPS51, PSMD8, CLPP, PIP4K2A, ANXA6, VPS29, GP5, KIF5B, TMED7, APEX1, MACROH2A1, YBX1, GOLGA3, RGS18, TMED10, LCK, HADHA, CNOT9, NCKAP1, TMT1A, STXBP5, NSUN2, BLMH, PACSIN2, ARHGAP4, NAPA, ST3GAL6, SNRPD2, ATL2, H3-3A, TRMT10C, UNC13D, C3, HLA-F, HCLS1, LPCAT3, SCYL1, HP1BP3, PRKCA, S100A9, SSRP1, UBQLN1, LONP1, STRN, U2AF2, GSTM3, PRKCB, TXN, LASP1, MTMR12, NBEAL2, CALU, COPS2, SON, ME2, LRPPRC, SEC63, DOK2, APOC2, UFL1, CLU, EIF4H, DR1, MTX2, CIB1, EIF3F, SUN2, DYNC1H1, RAP2C, RPS27A, TUBA1A, AGPAT3, QSOX1, ITGA6, CNST, ATP6V1H, DDB1, TKT, HMGN2, FYCO1, SRC, CCT7, TUBB, PSME1, APOB, TARDBP, HLA-B, MCU, STAB1, ITGB2, PDPR, TMEM63A, NCKAP1L, ORAI1, ALOX5, DTX3L, NFKB1, REPS1, ACOT7, PTGS1, BZW1, HPSE, PEPD, OSTF1, HK3, ALAD, RHBDD1, CSNK2A1, ELAVL1, CCT2, HSPA1A, GOLGA5, NAAA, LSP1, DNAJC9, CMIP, SERPINE1, VASP, EXOC3L2, NRBP1, CUL2, KRT14, SCFD1, ARHGDIB, RECQL, BIN2, SBDS, MCM6, ITGB5, PTPN6, SKAP2, RPS6KA3, SLC27A4, GPS1, GSS, PRPF19, HADH, TM9SF2, RPS7, NUDT4, SLC27A3, DGKA, LGALSL, CHID1, TBC1D15, ATP5ME, ITCH, SYPL1, LYN, CORO1A, ACSL1, MGAT1, ATG7, PSMA7, SLC25A46, VPS28, PURA, HACL2, NDUFV2, LMNB2, EFR3A, SNRNP40, LIMS2, ACOT1, PGM2, APRT, MAN2A2, COPS6, PDE3A, GNAS, DPM1, WAS, LGALS3BP, FLOT1, KPNA1, HBG1, RPL9, COG4, HEXB, SPTLC1, DDT, CAB39, LTF, IPO4, SF1, CD8A, FKBP5, SLC75A1, VCL, DCTN1, ARL6IP5, RPLP0, SLC30A5, KNG1, PECAM1, PRPF8, CMTM5, PA2G4, CPNE2, DNAJC11, EMC1, HSPE1, RAB5C, NUMA1, SLC25A24, PPP6C, GK, FUS, PREB, PSMC4, CD36, OTUB1, ADSS2, SH3BGRL3, PLA2G4A, BACC1, SLC25A20, CRYL1, ARHGDIA, ST13, MED11, HDAC6, ANO6, DHX30, DERA, CDC23, PTPRC, PIK3R4, PLCG2, PI4KA, CD109, GLYR1, PTPA, CBX1, TMSB4X, PIK3CB, PON2, GP9, STAT5A, STIP1, RPS16, MRPL24, ARHGAP10, GBF1, EIF3H, RIPOR2, PSMD12, AP1S2, NUMB, TPM4, PSMD13, ABHD16A, CCS, SLC25A1, PCYOX1L, EPB42, FGR, ATG3, SAR1A, MLEC, PRDX5, UBE2V2, TOMM20, LGALS8, HSPA9, ACTN4, ERLEC1, NSDHL, ALDH18A1, TOLLIP, SERPIND1, VPS13A, SURF1, PTBP1, SNRPD3, A1BG, HVCN1, MAN2B1, RAB33B, ETFB, GCN1, HSP90AB1, KRT2, NCEH1, AP4B1, CYP20A1, SEL1L, H2BC14, HSPH1, RRBP1, NAT10, XPO4, ALDOA, WWP2, ATP2A3, SLC44A2, STOM, STK38, MTX1, ALDOC, SLC25A13, BTN3A2, RUNX3, CAPRIN1, VPS37B, EIF3J, SPCS2, SPECC1, ATP6V0A1, ARFGEF1, GRAP2, DKC1, NONO, AARS1, CAP1, SNX9, TTYH3, HTRA2, XPO7, LDLRAP1, CAT, MANF, GALK1, C1R, ALB, RAB8A, GOLGA2, CYB5B, PDIA6, NDUFA9, ARRB1, TRAM1, RANBP9, HM13, ITGAM, RAD23B, LYAR, NPTN, VPS13C, TBCE, TMED2, ATP6AP1, PRKAR1A, PIP4K2B, HNRNPA0, TJP2, VPS4B, PSME2, SLC25A6, MECP2, SOD2, MPP1, SCP2, SAMM50, RPL4, DDOST, ENPP4, UQCRH, CNOT1, PCYOX1, KCMF1, NDUFS6, COX7A2, RPS8, ACO2, TBCD, CALM1, IPO7, ACTC1, CPOX, VAMP2, RALY, CCT6A, DPYSL2, TRAP1, TMEM256, TAPBP, SERPINE2, TMOD3, ACAP1, EMC2, RRAGC, GLS, FKBP15, CDK5RAP3, NBAS, DNAJC13, YARS1, ACOT9, MAPKAPK2, FAH, CD14, HSPD1, FMNL1, RASA1, DNM1L, EMC3, CKAP5, RPLP1, PLEC, SFXN1, APOA2, EDC4, SLC2A1, MTSS1, UBE3C, PTPN11, IKBIP, AZGP1, TUFM, EPX, AP1M1, STT3A, DNAJB11, YWHAZ, RAB3D, GANAB, INPP5D, CYC1, PLOD3, TUBA4A, SMC1A, AP3B1, SRI, ARHGAP1, DARS1, CCT5, PGLS, OAS3, PROS1, VTI1B, PRRC1, SNU13, ATP6V1D, ARPC1B, VPS37C, CTSD, CCDC6, SPCS3, EWSR1, GBE1, HIBADH, MADD, HYOU1, LNPEP, SRSF7, PPP2R2A, GPX1, APOA1, CEP250, RAB30, CNPY2, ATP6V1E1, VAMP3, SYNE1, ALDH5A1, TAPT1, AKR1A1, PPP2CB, TOMM40, NUDT21, MYO5A, NUBP2, GYS1, ATG9A, JAK3, ABCB7, COTL1, TSN, RDH14, PIGO, KHDRBS1, UQCRC1, HACD3, RPN2, ILK, KTN1, EIF4G1, SSBP1, FRYL, MYH11, CASS4, NCLN, ABCC3, SAR1B, TMX4, UBE2N, RBM39, NDUFA6, RAB1B, STK10, MYLK, RTN4, CYFIP2, RPF2, AP2B1, HNRNPUL2, TRIM28, UBTF, CCDC47, ATP11B, HMGCL, CLCN7, HNRNPH3, NDUFA10, EIF4A1, WDR44, MT-ND4, COPZ1, HYPK, AHCYL1, ARL1, SFPQ, MCFD2, RTCB, BAG5, TMED9, GIMAP7, FDPS, S100A11, BECN1, KIDINS220, BET1, PSMA4, LMNB1, GCLM, ACTR1B, TOMM70, H2AX, SLC2A3, SUB1, BRK1, EEF1A1, TBC1D24, PBRM1, PEA15, TUBB4B, ANPEP, BNIP1, CUTA, ECH1, SULT1A3, CFL1, ATL1, MPO, SSR4, AKAP8, PDCD6, RRAS, ABCB6, PRPS2, NRAS, NUCB2, NAP1L1, FKBP8, GPD2, NDUFB6, WARS1, SIGIRR, KCNA3, RAB4B, DCTN2, ABCC4, RHOF, PSMD5, LGALS3, SACM1L, TAP1, DIABLO, USP24, PRPSAP1, LGALS9C, UBXN4, MMS19, CSNK2B, SAMHD1, HNRNPA2B1, RANBP2, PABPN1, MX2, TAOK1, MCTS1, SNAP23, APP, GSR, LY6G6F, ATP13A1, STAT1, HNRNPM, LRBA, TGFB1I1, PPP1R7, PTPRCAP, IDH1, TXNDC5, VCP, ARHGAP25, SLC25A11, TPM1, MT-CO2, SMARCA5, PDCD10, EIF5, ERO1A, TAGLN2, CYRIB, NOP56, COMT, INF2, TXNL1, RABGAP1, RAD50, AGTRAP, SH3BGRL, RAB4A, COPS5, RPL27, STX11, PMPCB, MARCKSL1, H2AC18, RPS13, PSMA6, PPP3CA, ETF1, STX12, RAB21, PRKDC, H1-5, RAB12, COPS7A, PRKCQ, SRSF5, PGD, FYB1, AK3, F5, VTN, FECH, PPP6R2, SF3B3, ARPC2, GMIP, SDCBP, PAFAH1B1, CPNE1, MCEMP1, GRHPR, VAPA, USP14, S100A8, XRN1, RFTN1, CD9, PPIF, SKP1, EIF4G2, SRPRA, BAG2, PPM1B, CES1, PFDN5, DERL1, GSTK1, GTPBP2, ITGB3, RAB29, GID8, SLMAP, APOL1, AGPAT5, ITIH2, SWAP70, NDUFV1, KRT1, LAMTOR1, ACADS, ITGA2B, MAPK1, DAZAP1, MAGT1, ACOX1, VBP1, HNRNPK, CALD1, PSMD6, PLEKHO2, EMC8, MYCBP2, ELANE, DYNC1I2, FGA, MAOB, EXOSC10, GP1BA, SNRPB, MYO1G, C2CD2L, WDR26, VAV1, RAB1A, RPL13, PRF1, SPTBN1, EIF3A, CD226, PSMC5, ITGB1, SMTN, GDI2, DNAJB6, PRPF40A, IGSF8, ACTL6A, STX16, DDX60, MVP, ETFDH, MCM2, CBFB, NUP155, ILF2, CSE1L, PSMC2, NOMO2, MICU2, NDUFS7, SNRPD1, SERPINB9, NDUFS3, AIFM1, BZW2, GDI1, DPP3, ARL8B, ARHGEF7, CNTRL, ATE1, RAB31, XPR1, RUFY1, CBR1, PKM, MAN1A1, GZMM, PSMC6, LSM2, CAPG, GP1BB, BANF1, PTMA, SMARCC2, GAPDH, IQGAP2, ACOX3, RTN2, EXOC6B, TMX3, TUBB1, RPS17, RPS5, GPI, CTTN, TSG101, ECPAS, NCK2, MIA2, PLIN3, EIF5A, VPS18, RAB10, RHOA, GNA13, ATP1A1, PSMB2, SELP, AGPS, IGF2BP2, CPSF6, STK24, HBD, HSDL1, KIF2A, CA2, CTDSPL, IVD, JAK1, DNAJA3, RPLP2, RAB27A, MRPL4, ATP6V1B2, SEC61A1, CCT3, WBP2, GLOD4, KCNAB2, EIF3C, SYNE3, PARP9, WDFY1, RPS6, PLXNB3, COLGALT1, RIPOR3, ARHGAP18, HSPA4, EPS15L1, ICAM2, NCKIPSD, SNCA, TALDO1, MYADM, EMILIN1, TNIK, RAB37, GORASP2, SLFN5, PRXL2B, ATM, PDK3, C6, MINDY1, DCXR, FASN, EIF1AX, DHRS7B, DHRS7, KPNA3, TUBB6, LAMP2, NME2, RPS26, SRSF10, DDX21, KRT6C, STAT3, IFIT3, BLVRB, ATP5F1B, CNN2, CAD, SEC24A, TRPM4, PSMA2, DNM3, PZP, ANP32A, TLN1, CANX, A2M, HACD4, PGLYRP2, TOM1, FERMT3, TSPAN14, CORO1C, SNX17, CALR, THEM6, VARS1, MYO1C, CETP, LRRC8D, TNFAIP8, WASHC5, ARFGEF2, OAS2, EEF1E1, RBM14, NPEPPS, RPSA, FES, ATP5PO, YWHAQ, TLN2, EFHD2, HBA1, TRIM5, AP2S1, MOB1A, TUBA1C, ERLIN1, CDIPT, SPTA1, STAT5B, TCL1A, ZZEF1, TMEM109, SUCLA2, EEF1G, GPHRB, VAMP7, PSMA1, MTDH, EPB41, ABCF1, NDUFS2, RNPS1, SORT1, SEC22B, CTSC, SLC25A3, MON2, TRAPPC4, TMCC2, TMBIM1, PNKD, CD84, NUP107, ALDH1A1, ARHGAP6, ALDH16A1, ZYX, RDH11, ZAP70, ALOX5AP, CAND1, UQCRFS1, CCT8, TIMM44, FARSA, AP3M1, DNAJC3, NDUFB10, CNP, MESD, PPIB, RILP, STIM1, LACTB, ANXA1, RCC2, SNX6, MX1, DOCK8, MACF1, FUBP1, ROCK1, PSMA3, CAVIN2, UBE2L6, DHX15, ATIC, IGBP1, RAB27B, COX4I1, CD74, SYNGR2, PFKP, XRCC6, GMPR, ELMO2, PIK3AP1, RPS24, SORL1, YY1, FLOT2, HLA-C, AP2A2, SPTLC2, LSS, NT5C3A, GADD45GIP1, TCIRG1, PANX1, BCS1L, TNPO1, ARAP1, HK1, TARS1, BTK, SLK, NDUFB9, DTYMK, ATP5PB, SET, SLC3A2, TTC1, PCBP1, DDX39A, SPTAN1, ERLIN2, RPL15, SLC25A40, GIMAP4, PREP, UBR4, SFXN2, HNRNPUL1, TGFB1, MRPL12, PSMD3, RPL26L1, PGAM1, HNRNPL, RPS6KA1, MRPL49, CNDP2, SERPINA4, CAPN2, ATP6V1A, MYO1F, IKBKB, H1-0, ABCE1, COX6C, SPG21, RGS10, ACP2, ARF6, LRRC32, TMED5, APPL2, IDH2, MAP3K5, ATP2A2, TKFC, KPNB1, AMBP, TOM1L2, MAT2B, ERMP1, TIMM50, EHBP1L1, TREML1, LAMA4, H4C1, GRK2, SF3B1, SH3BP1, PLCB3, GNAQ, SPTB, AHCY, HNRNPAB, CTNNBL1, RPL30, PLEK, EML3, MOGS, PURB, VPS33A, SLC30A1, ACAA2, EXOC3L4, LAMP1, TOMM6, RACK1, GSTO1
